Paper: PMC12664023
Gene lists read by software from the paper's tables and supplementary files (Rummagene). Names were converted to human gene symbols, whatever the organism studied; row order is not kept.

Column: main.nxml-Table_3-Gene_Symbol
Genes (8): PLEKHF2, CFAP418, PFDN4, CYP24A1, BCAS1, DOK5, GDF6, TSHZ2
